Source: Rummagene, which extracts columns of genes from supplementary tables. Genes are given as human symbols even where the study used another organism, and not in the table's order.

Genes (9): KRT15, KRT4, KRT7, KRT10, KRT3, KRT9, KRT14, KRT1, KRT5
Column: fpsyg-16-1642607.nxml-Table_2-Item

Paper: PMC12528039
